Paper: PMC11445308
Gene lists read by software from the paper's tables and supplementary files (Rummagene). Names were converted to human gene symbols, whatever the organism studied; row order is not kept.

Column: 10571_2024_Article_1497.nxml-Table_1-Exerkines
Genes (5): BDNF, BGLAP, IL10, IL6, VIP
